Source: Rummagene, which extracts columns of genes from supplementary tables. Genes are given as human symbols even where the study used another organism, and not in the table's order.

Genes (5): SHANK3 ARSA NF2 LARGE1 TBX1
Column: 10-1055-s-0041-1739496.nxml--Gene_s_locus
Caption: extra copies of the proximal region of the 22q chromosome, are now well-defined ( **Table 1**)  Recurrent genomic disorders on chromosome 22MultipleTBX1NF2LARGESHANK3ARSA

Paper: PMC8837404
